Paper: PMC7046634
Source: Rummagene, which extracts columns of genes from supplementary tables. Genes are given as human symbols even where the study used another organism, and not in the table's order.

Column: 41598_2020_60536_MOESM1_ESM.xlsx-A_Sample_Key-Sample_Name_PD
Caption: conducted an additional proteomics screen using TMT-labeled peptides from skeletal muscle mitochondria (Supplemental Table **3**)  Supplementary Information
Genes (6): F2, ATP5PF, F7, F5, F8, F3
